Paper: PMC11788427 (part 1 of 3)
Gene lists read by software from the paper's tables and supplementary files (Rummagene). Names were converted to human gene symbols, whatever the organism studied; row order is not kept.

Column: 41467_2025_56543_MOESM5_ESM.xlsx-RiboTIE_ncORFs_Panc-gene_id
Genes (402): SURF4, IGDCC3, ATM, SYNE2, KPNB1, HID1, EIF4G1, NUP62, CLDN7, GTF2H4, PDLIM5, CNOT2, GOLGB1, ADGRG1, NDFIP2, EDC3, PRKAG1, WBP2, ADK, RNF141, SCG3, ASH2L, ATF7IP2, THBS3, TSHR, CNPY2, STRBP, ARL5A, TMEM184C, SDHAF2, PIGG, SLC50A1, MET, SLITRK2, SHMT1, GPATCH2, ZDHHC3, NAE1, RGPD6, AP3B1, ABCF1, SYT4, BSCL2, DLK1, DCTN1, ARFGAP1, PSMC1, KIAA0753, EIF3E, DIS3, TNPO3, PGM3, ZNF687, CNOT1, CALM3, ADSL, NDRG1, PTPRF, EIF5, SCOC, STUB1, PLEKHG6, FBXL4, RAP1B, ATP6V1E1, FDPS, TMEM98, RASA4, PCM1, EHMT1, BTBD10, PHC2, COX16, TRAPPC2L, GSTZ1, MSANTD7, DDX1, GFOD2, XPNPEP1, HELZ, MFNG, ZFP36L1, APOE, SLC4A8, A1CF, AFF4, FBXL5, SPAG16, ZFAND1, DLGAP4, ILF2, TAX1BP1, CIAO2A, ANAPC5, PFKFB4, AHCYL1, UCP2, IMPA1, TMEM203, CHD8, GUK1, ADORA2A, COASY, SBDS, ZNF343, CKS1B, MYL6, PPP1CB, IDH3G, TMEM94, ARL8B, ZFYVE26, RPN2, YTHDF2, ATL2, NSMCE1, FAM241B, VDAC3, PRRT3, PLEKHM1, HIPK3, KARS1, TRNT1, OPTN, SMOC1, UGP2, MLEC, SLC37A4, ANAPC11, SUMO1, COPS7B, RNASEK, GOSR2, TM7SF3, HSPA9, RALB, RAB18, ENO1, VRK2, STT3A, NBN, GLMP, CNEP1R1, MFN1, LRRC61, PTPA, CPS1, TRIQK, RPL27A, SIGMAR1, TRIM28, PRMT5, GINS1, TMTC3, KAT14, TADA2A, RPRD1A, ASH1L, HERC1, YIPF3, ZBED5, RPS3A, NDRG3, ELMO2, KIAA1191, CEP290, TP53, ELP3, MATN2, GAPDH, PI4KB, FBXL15, CUTA, TOMM7, GTF2H3, RNF41, PSEN1, KITLG, ERP44, DECR1, NFE2L2, KANSL1, ZNF180, PGAP2, TMEM51, SPOCK3, ACO2, UBE2K, PIGS, TRAF7, FCF1, ACACA, PCYT2, ATP5MC2, FAM32A, CEP104, SANBR, USP20, INPP5F, SRPK1, POLR2F, GALE, WDR62, ATP1B1, ZBED1, LRRFIP2, AKAP1, DBNL, CYP2U1, LNPK, PGD, RRAGD, RHOBTB3, SGTA, LOC112694756, ZNHIT3, CHST10, SLC35E3, SPCS2, SLC61A1, SUPT6H, NAA60, APOA1, HMG20A, EDEM2, TRAFD1, ADM, POLR2H, SLC9B2, ATP6V1H, SLC38A9, MAOA, PSMC2, SCN3A, CSDE1, COX4I1, CPNE1, ZC3H14, BTBD7, DDX39B, DCAF13, MPHOSPH6, HSP90AA1, WDR45B, YWHAE, SGK3, SRSF11, GABRP, GFM2, DPF2, DGCR2, ECI1, LIN28B, RGPD5, SLC35B2, LZIC, EIF4H, RPE, NDUFA5, ATP5F1A, PARP1, NT5C2, ADAT1, EFHC1, ACADM, OTUD6B, NRP1, CLDND1, RAB5B, GALT, RPL17-C18orf32, TPST2, ALG11, GSTM2, CTSZ, DNMBP, ADGRA3, TUT7, NET1, CCT8, MCM3, REPIN1, SEC13, TMEM147, TAB3, TXNRD1, MRPS24, KLHDC3, ACAT1, AMZ2, BECN1, CDS2, RDX, KCTD20, PTTG1, ASAH1, DDX23, GANAB, TM2D2, PRKCQ, GDI2, SRP54, APOA2, YEATS4, DEPDC5, TBC1D31, CTBP1, SELENOT, DMD, PTCD1, RACGAP1, KLHL22, FAM234A, KLC4, SQLE, UTP14C, ARAP3, CORO7, ALDOA, XRCC6, ATF4, TMEM208, ILDR1, MED24, ERVK3-1, ZNF836, SETD5, MAP2K3, CTNS, MRPL10, SAE1, PSME1, NFU1, WDR6, TAF9, PFDN5, ETF1, ATP5MG, DHPS, KRABD5, RBBP7, CXXC1, CEP70, NIF3L1, PSMA4, MRPL37, PAAF1, WARS1, BRD4, TCN2, CCNG1, CCNH, ZFAND6, TUBB4A, CCDC32, LRRC8B, CS, PAPOLG, MAGT1, SLC4A2, SLC6A6, SNRPN, POLR2B, ORC3, ISCU, AGK, CCNC, MAPRE2, ZNF207, EIF3K, ACTN1, IDE, PRPF38B, MPV17, CALM2, PGPEP1, TMEM68, ANAPC15, ENTPD6, AP2M1, BMF, STRADA, PIGF, ACER3, SCAP, COA1, AIRIM, TUSC2, SNURF, RPLP0, PFN1, PWP1, MIEF1, PSMB3, MEST, TEX2, ASNSD1, TRAM1, PGAP6, RPS15, PPP1R7, PDCD10

Column: 41467_2025_56543_MOESM5_ESM.xlsx-RiboTIE_ncORFs_Panc-gene_name
Genes (403): CPS1, KARS1, CTSZ, SIGMAR1, FAM234A, ASNSD1, SRPK1, TRAFD1, LRRFIP2, TMTC3, NSMCE1, MPV17, VRK2, ENTPD6, SANBR, SLC50A1, KITLG, AP2M1, TRIM28, EDEM2, ALDOA, PDLIM5, TMEM208, ANAPC11, TRAPPC2L, IMPA1, ACO2, STRBP, SPOCK3, PIGS, ZBED1, RNF41, MET, CNEP1R1, ETF1, MATN2, SGK3, YTHDF2, UTP14C, TMEM51, HELZ, BTBD7, ELP3, WBP2, NFU1, ECI1, CCNC, PTPRF, CUTA, PFKFB4, ARL8B, PFN1, ADGRA3, CPNE1, BECN1, KLHL22, COX16, CTNS, ZNF687, GUK1, SCAP, CNOT1, POLR2H, STRADA, ADK, TMEM94, CLDND1, NBN, TRNT1, SLC9B2, ZNF836, ASAH1, CEP290, COASY, TP53, ACER3, PIGF, LIN28B, SCOC, ADM, GTF2H4, FAM32A, ADORA2A, PLEKHM1, NDRG1, SEC13, ZNF207, RPRD1A, PGAP2, PCYT2, ATP6V1E1, LZIC, NRP1, IDH3G, ZFYVE26, NDRG3, UBE2K, PGAP6, SLITRK2, KCTD20, ZC3H14, NUP62, COPS7B, CSDE1, SQLE, ADGRG1, PCM1, CALM2, DDX23, FAM241B, DDX1, KANSL1, ACTN1, DLK1, TADA2A, AFF4, RPE, DHPS, RDX, HERC1, RASA4, TUBB4A, CNOT2, DDX39B, ARFGAP1, EIF5, PLEKHG6, EIF4G1, ADSL, YEATS4, CS, ATP5MC2, LRRC8B, XPNPEP1, TMEM203, ZFAND1, SLC6A6, SURF4, SYT4, KAT14, GTF2H3, ILDR1, KLC4, MFNG, BSCL2, PSME1, PSMC2, TAF9, TM2D2, WDR6, GFM2, ZFAND6, MED24, NAE1, CIAO2A, AGK, SCN3A, RRAGD, LNPK, TPST2, EHMT1, CCT8, TXNRD1, SLC38A9, SYNE2, TNPO3, TBC1D31, BRD4, CCNG1, CEP70, MAPRE2, SMOC1, COA1, SLC4A8, RNASEK, YIPF3, RAB5B, AMZ2, ALG11, EIF3K, PWP1, SUPT6H, GALT, COX4I1, MCM3, GANAB, PRKAG1, SLC61A1, STUB1, PHC2, PARP1, SETD5, KPNB1, DCTN1, PGPEP1, ATF4, AIRIM, A1CF, BTBD10, HIPK3, PRRT3, KIAA1191, AP3B1, RPS15, SLC35B2, PTTG1, RAP1B, GSTZ1, KLHDC3, FBXL5, SAE1, NAA60, HMG20A, DLGAP4, SNRPN, MRPL10, ANAPC15, MEST, DBNL, STT3A, ADAT1, PSEN1, UCP2, DCAF13, SLC4A2, GABRP, SBDS, ATP1B1, RALB, POLR2B, IGDCC3, GDI2, ZNF180, DGCR2, SUMO1, GAPDH, ASH2L, TOMM7, PRMT5, BOLA2-SMG1P6, SNURF, HID1, ATM, HSPA9, ACACA, PIGG, ERVK3-1, KIAA0753, ORC3, PPP1R7, ASH1L, NDUFA5, RGPD5, CORO7, ACAT1, RPL17-C18orf32, WDR45B, ENO1, GALE, MAP2K3, TMEM98, GFOD2, CYP2U1, ATP6V1H, EFHC1, SLC37A4, SCG3, ATL2, CHST10, PSMA4, CEP104, CALM3, ZNF343, TMEM184C, WARS1, MSANTD7, PSMC1, AKAP1, POLR2F, WDR62, GPATCH2, HSP90AA1, NIF3L1, VDAC3, USP20, FBXL4, PRKCQ, RPLP0, CXXC1, ZBED5, MAOA, ZDHHC3, NOMO2, TUT7, ATP5F1A, MLEC, SELENOT, NDFIP2, GOLGB1, RHOBTB3, RAB18, GLMP, SRSF11, DEPDC5, CKS1B, RGPD6, AHCYL1, ARAP3, DNMBP, FBXL15, IDE, OPTN, MRPS24, DPF2, TCN2, MRPL37, BMF, GSTM2, XRCC6, EDC3, EIF3E, REPIN1, PAPOLG, TEX2, UGP2, ATP5MG, NET1, THBS3, ZFP36L1, ATF7IP2, OTUD6B, PTPA, PPP1CB, PAAF1, PGM3, TM7SF3, SGTA, NT5C2, ERP44, GINS1, ISCU, APOE, MIEF1, DIS3, RPL27A, APOA1, LRRC61, DMD, ARL5A, ANAPC5, MFN1, RACGAP1, YWHAE, CCDC32, ABCF1, MAGT1, KRABD5, CCNH, PFDN5, ACADM, GOSR2, APOA2, PDCD10, CHD8, SLC35E3, CNPY2, TRIQK, ELMO2, INPP5F, MYL6, TSHR, SHMT1, EIF4H, TAB3, RPS3A, FDPS, RNF141, ILF2, TAX1BP1, TUSC2, SRP54, TRAM1, PTCD1, RBBP7, FCF1, CTBP1, PGD, RPN2, SDHAF2, TMEM147, MPHOSPH6, PI4KB, SPCS2, ZNHIT3, SPAG16, NFE2L2, PRPF38B, CLDN7, TMEM68, CDS2, PSMB3, TRAF7, DECR1

Column: 41467_2025_56543_MOESM5_ESM.xlsx-orfquant_ncORFs_Panc-gene_id
Genes (936): ATOSB, LYSMD4, SLC16A9, MREG, GVQW3, SHANK3, THYN1, ACADM, ZNF778, ZDHHC4, GPAT4, NF2, SPATA2, ACP6, POGLUT2, ZHX1, NBPF10, AGPAT4, GALNT11, FZD1, TPST1, CSGALNACT1, ZC3H11A, SLC61A1, CHML, MARCHF4, NR6A1, FGF13, SPOPL, RGL1, ECI1, SLC30A1, FASTKD5, EGLN2, METTL13, IFFO1, ARMCX3, SIRT2, RPL17, DMRTC1B, IARS1, NRAS, ANXA13, FLRT2, UXT, USP38, IP6K1, PARG, C9orf85, INTS14, MATR3, MARCHF9, SMIM29, ALKBH5, DYNLL2, TOR1AIP2, BTBD7, SLC9D1, FBXO36, CTBP1, COA4, FBXO25, MAN1A2, CENPS, TRAPPC4, BAIAP2L2, ZNF260, ERBB4, TMEM230, NR3C2, MPHOSPH9, CHST8, PIH1D1, TSPAN12, PEX26, TMEM138, ANGPT2, MED16, SERPINB6, PPOX, TMEM259, ZBED6, RHBDD3, PSMD13, SMUG1, MEGF8, VEPH1, CEP89, ST3GAL2, FUT8, DMKN, TENM4, MIS12, WIPI2, TIMM17B, PYURF, CCNI, HYCC2, SOCS4, POLB, ZC3H7B, LCOR, LAS1L, POLL, PGS1, ARHGAP42, ZDHHC5, CCDC43, ADAT1, PPP2R3C, SIM1, NUDT4, RNF144A, ZNF615, MEGF9, DCP2, SLC9B2, UBOX5, CCKAR, SLC45A3, SNRNP25, USP9X, VEZT, CDIPT, ANKS1B, SLC35C1, NETO1, ZC3H7A, PLXNA2, TICAM1, TGS1, SH3BP5L, NCBP2AS2, MGAT2, REPIN1, ARMC8, YIPF3, AKT1S1, EDC3, SLC45A4, CACHD1, ERCC6L2, ADAMTS9, GPER1, INAFM2, ING2, CEMIP2, CEP68, PHTF1, RRAGB, FHIP1B, TARS1, PEX2, CHST9, NLGN4Y, BBX, ANKRD65, LINGO1, PRR7, DRICH1, CMTM3, APOLD1, NCK2, TMEM203, POLD2, ABHD14A-ACY1, FLNB, DR1, GMPPB, ERI2, RBAK-RBAKDN, MECP2, SETD4, B3GALT2, MAML3, FAM135A, FBXO5, BRD3OS, SHLD3, SAV1, CNIH2, UNC45A, IQCB1, NBPF8, ISCU, ZNF426, DHX38, NMT2, PLAAT5, CHPF2, PIGW, HACL1, CCDC24, SLC35B1, FAM174A, E2F6, RLIM, AJUBA, ZNF32, BCL2L1, STARD7, RNF220, KBTBD2, CCDC90B, JAKMIP2, SMG5, C18orf54, SENP1, ARHGEF19, ZDHHC21, IVNS1ABP, SLC35F5, CS, RHBDD2, HS3ST3B1, FASTKD1, TRIL, SAMD12, ERGIC1, MID1, DNAJC14, PRMT2IP, AKAP19, UQCC6, CXADR, CIRBP, SMIM15, DEMA1, KCNMB3, GJC1, ST6GALNAC4, ZFHX3, SYT16, HPN, CENPO, CEP350, SUPT4H1, ACAA2, SLC35E3, RND2, DZIP1, BIVM-ERCC5, SLC35E2B, NCAPG2, ACTR3B, ZNF461, LRRC14, PHACTR1, ZNF146, UFM1, CCDC71, NTN1, POM121, FAM110B, BTG1, C2CD5, METTL15, POLR2M, PIKFYVE, DOLK, SELENOP, SOCS2, PTGR2, GPR63, ARHGEF12, TSPAN4, CYB561A3, PPP1R16A, PCGF3, SLC5A3, SLAIN1, LRATD2, DLL1, ABLIM1, NKX6-1, PRCC, FBXL15, PCIF1, DHRS3, MYO5C, USP3, ABCB9, CD200, TOGARAM1, TNFRSF21, TMEM87A, ZNF738, PARP11, ZNG1E, CYP2R1, SALL4, RBM14-RBM4, HIPK3, DCAF12, EXD2, SEMA4D, ENTREP3, DBNDD1, NBEAL2, MGAT1, HEXA, MAPKAPK5, KIAA1328, TMEM150A, CDH18, GNG4, UBL3, SRD5A1, TP53INP1, UBE3B, CASKIN2, TST, PROSER1, GUF1, EXTL3, FOXJ1, EBAG9, PLPPR2, GPRIN3, ACTMAP, TMEM170B, SH3BP4, HAX1, NRSN2, MIB1, WDFY2, WDR24, ZDHHC7, ERLN, RCBTB2, KITLG, PXN, STN1, SCN3A, MRPL20, ATOSA, ZNF304, ZNF718, SEMA4G, EIF3M, MICU1, CALM2, N4BP2L2, KBTBD11, UBE2E3, MGAT4B, CEP290, DSEL, RC3H1, PUS1, KLF7, ANKRD13C, ADAT3, CCDC169-SOHLH2, PARN, ZBTB38, MPC2, PNPLA8, SLC35H1, SH3RF2, GBA2, WIPF2, ZNF391, RPRD1A, TBC1D5, YTHDF1, TRIM36, CENPN, SCGN, ARHGEF40, GULP1, BRD3, WBP11, RYK, TMEM51, KCTD13, FIGNL2, LAMTOR3, ASNSD1, AGGF1, NABP2, B3GNT5, OFD1, KCNH2, ELF1, PPARD, CDKL2, LMTK2, LRRFIP2, RGMB, DGKA, ZNF678, ANAPC13, RAP2B, RWDD1, ZNRF3, TAF9, WDR82, ZNF761, PLPP7, IBTK, CDC42SE1, CEP128, ZBED1, ZNF45, KIFBP, CAMTA1, PSKH1, GANC, ZFAND1, FAM13B, TUSC3, ZNF883, MAML1, TTBK2, BPGM, PHETA1, PIAS2, GPBP1, HMGXB3, CDR2L, BLTP2, CCNB1IP1, PCED1A, ZNRF2, ANKH, ATRIP, TRPM7, SLC38A1, CNTRL, RNF11, SERPINA10, UBL4A, PELO, RNF150, ST3GAL1, FJX1, SQLE, PPM1B, DEXI, RAD17, SSTR1, FNTA, SGSM2, LBHD1, MRPL51, SNX13, ZNF792, GPR153, LYSMD1, ZNF496, MRPS28, OPRK1, BAD, ANAPC1, GTF3C6, FEM1C, USP1, CFC1, TFIP11, KIAA1191, HMSD, USP8, BOLA2, ARL5A, ABAT, ZNF470, GAREM1, DENND2B, PHKB, BUD31, MEST, THAP2, CPEB4, ZNF623, C14orf132, MAPKBP1, THUMPD3, CDK17, MEIS2, AKIP1, THOC5, CACNA1A, SPSB2, LGALS3BP, FOXP2, EXT1, PKN3, GPR160, OSBPL9, VASH1, B3GALT4, PLEKHA3, FAM120AOS, ZKSCAN5, PUS7L, ZNF782, ISX, GPBAR1, SLC50A1, GNAZ, COA1, SPHK2, ISG20L2, CDO1, IGSF3, KANSL1, TET1, PPM1A, CLCN3, CHRNB1, UBA5, TMEM250, TAF7, ZZZ3, TMEM248, HSPBP1, MZF1, ATF4, RAF1, MUC15, ZSCAN5A, SLC2A3, PHF14, NFYC, FAM111A, ADRA2A, ROBO1, PTEN, WBP1, METTL25B, GOLIM4, WDR13, DAXX, AMHR2, DRAM2, NUP50, MFN1, PRDM4, RABEPK, UGDH, TMEM63A, ATG13, ARAF, RNF145, FYCO1, C6orf47, CSRNP3, DEDD, RNF41, PPP1R15B, RFX5, H3-7, SLCO5A1, RNF26, ABCD4, SLX4, DPY19L1, MRPS21, HCN3, ZKSCAN2, MMADHC, SUCO, UQCRH, TMEM198, SCAP, MAF1, ERGIC2, MAPK8IP1, LZIC, MAPK6, MAP9, ZNF524, TMEM214, RHOBTB2, DNAJB2, ASAH2, MTF2, SPRING1, PDGFA, ZNF672, TRPS1, RHOB, ZC3H6, CFAP65, PPIP5K2, IKZF5, SCD5, EDARADD, MYL6B, ONECUT1, COPS8, ALKBH2, CDK16, DHRS12, LRRC8A, ST20-MTHFS, DYRK2, EXTL2, RGS14, MATCAP1, PTPRF, TRIM41, SS18L1, SMPD4, AZI2, LIN28B, LRRC27, SLC20A1, FANCL, CDON, PCBP4, APBB2, TMEM175, ZDHHC11B, ZNF529, DYRK1B, ABHD13, KRABD2, PIGN, BRINP2, KCNH7, CDADC1, TTC39C, ATP13A2, MRPL52, PNRC1, VPS54, ZNF770, RPS10-NUDT3, NDST1, MLEC, KRCC1, CALCOCO1, DYRK3, TBPL1, GPRIN2, ZDHHC3, MSL1, LRRC8D, CLBA1, MARCHF8, ALG12, PIP5K1A, GFRA1, NECTIN1, EMC4, ANKRD12, LRRC45, GOLGB1, EPB41, PTGER2, SELENOF, ZFTRAF1, ERMAP, HOXA1, SERGEF, LZTS3, RNF168, MSANTD7, MBD6, STYX, POLG, GASK1B, PHF6, FBXO46, DNASE1L1, PRDX2, CSNK1G3, TYW3, PKNOX2, SCAMP1, SSTR3, PRAG1, DGAT1, SYT9, MKKS, DAPK1, NARS1, RNF130, NDC80, TGFBR2, STRADA, MINDY2, CCDC28B, CUL4B, PRMT2, TMCC1, CUL5, ANKRA2, DMAC1, ZNF664, ELF2, ZNG1B, BLNK, FOXO3, NBPF1, TSC22D4, RALBP1, SPAST, TPST2, ZBED8L, PAM, SNRPN, CCDC159, SNX19, GPR119, AMZ2, PKDCC, ATXN7L3, VEGFA, PLEKHO1, CYP39A1, GGPS1, ENOPH1, UBP1, CLK4, NOL4, SETD5, SLC25A51, PPFIA1, MOSPD3, FZD5, PTBP3, ZBTB17, NSUN7, LIMD1, DNASE1, MOK, TMEM184C, ZFYVE9, CERKL, ABTB2, HEXD, ZNF793, ERCC8, SPAG6, LARP4, KRABD5, MARCHF3, PAPPA2, PRRC2B, SUCLA2, PPP6R2, ZNG1A, TMEM196, ZNF875, PLS3, SHLD2, CPT1C, RASL10B, FGD6, ZNF317, SEC24C, ZNF248, PLPPR1, E2F8, TM2D2, ZBTB16, PTPN13, EOLA1, DTX4, DCAF8, RSPRY1, USH2A, RHOXF1, PPP1R18, PHF21A, FAM220A, NUDT3, ZNF599, RAB29, ELOVL6, GDAP2, YPEL3, BRD2, GALNT18, VPS11, TFCP2, SIDT2, TPMT, ZFAND4, TUSC2, MCRS1, UNC13B, C6orf62, ING5, LMBR1, TACC2, C17orf100, IFNGR2, MAP3K21, NR2F1, PRRC2A, EIF1B, TMTC4, ABHD17A, PRKD3, SLC25A40, TBC1D24, PTPN4, CGGBP1, INPP5F, ZBTB39, NRBF2, ARL8B, SLC5A6, ATXN1L, CHN2, DYNC1H1, CMAS, CTBP2, ALDH3A2, GPR137, DUSP18, CCAR1, DNPEP, ITGB1BP1, SOX12, PDE6D, MTIF3, FOCAD, APLP2, MON1B, ZNF71, RTN2, SLC25A44, AMPD3, NHP2, SIPA1L3, POLD3, IRS1, PI4KB, KDM6B, NUDT9, CXXC4, INPP5A, KLHL7, PTGES2, SERTAD1, NR2F2, HMGXB4, SGSH, MAPK8, ZKSCAN4, PLEKHB1, TIMM9, SESN3, TMEM126B, TP53I13, ZNF429, TMEM60, GTF2H1, FBXW5, UCP2, FGFR1OP2, PHYKPL, ZCCHC17, C1RL, SOS1, MCEE, WDR5B, C11orf24, PKIA, ARHGAP5, ICE2, ARHGAP44, AKT2, FEM1A, NUMB, ANG, CHD1L, CFC1B, ZNF124, TTC31, ZFP41, THTPA, MID1IP1, COMMD5, GLYATL1, CANT1, PCNX4, DUSP16, B3GALT1, ARMC1, MLLT3, CNOT7, MBD4, ACAD8, ZNF337, ZFYVE26, MORN4, MORF4L2, GPBP1L1, CRLS1, SLC38A2, NEURL2, BBS12, CHST2, SMURF2, LIG1, CTNS, GMCL1, KIAA1958, SEC22C, MARK3, ZDHHC6, PRELID1, SPEF1, HERC4, CDHR3, SLITRK2, AP2M1, KCNMB4, NAMPT, DCUN1D3, DDAH2, KCNIP1, PDPR, TRMU, FARP2, NKAPD1, DDHD2, COX16, BBS9, ZNF266, FSTL3, PSEN1, TXNRD3, NBPF20, GUCD1, ATF2, CRISPLD2, SENP6, HSF1, DNMBP

Column: 41467_2025_56543_MOESM5_ESM.xlsx-orfquant_ncORFs_Panc-gene_name
Genes (940): MREG, TBPL1, NR2F2, SLC35E2B, TENM4, TPST1, CEP290, CDH18, FGFR1OP2, NECTIN1, MGAT1, GBA2, NRBF2, ATRIP, DYRK2, HCN3, NCK2, SESN3, PDE6D, USP38, HEXD, GAREM1, GNG4, NCAPG2, LRATD2, YPEL3, RNF168, PKDCC, TMEM63A, PIH1D1, ZFP41, ANGPT2, SLC20A1, NABP2, ZNF792, SNX19, SPAST, MLLT3, GTF2H1, CDK17, CACHD1, PGS1, SLC35E3, ZNF615, MED16, KIAA1958, TMEM175, PPM1A, ALG12, FBXO36, DHRS3, FOCAD, METTL25B, TMEM126B, NAMPT, TRAPPC4, SCNM1, MTIF3, C2CD5, SCAP, ZBED1, THOC5, ARAF, RLIM, TMEM150A, FAM135A, UBP1, CEP89, ST6GALNAC4, CHD1L, LMTK2, PAM, USH2A, PHACTR1, STYX, ZNRF3, ICE2, SERPINA10, C18orf54, SPSB2, PRAG1, BAIAP2L2, ZC3H11A, MRPL20, BBS12, CCAR1, SCD5, RCBTB2, SHANK3, ELF2, SPATA2, ARMC8, CALCOCO1, THYN1, SH3RF2, VASH1, DBNDD1, MYL6B, ZNF718, FARP2, SLC5A6, CSGALNACT1, DAXX, AKIP1, CENPO, MSL1, ACADM, PXN, LAMTOR3, AJUBA, PTGES2, GFRA1, BTG1, PPARD, CPEB4, AMHR2, CEMIP2, KCNMB3, CYB561A3, SLC38A2, HYCC2, VPS11, ANKRA2, MGAT4B, NOL4, COA4, SLC35F5, ABLIM1, TICAM1, UCP2, PRRC2B, MID1, ZNF248, SLC35H1, LARP4, ZNF761, MUC15, RPS10-NUDT3, PCIF1, CAMTA1, AMPD3, ATXN1L, ZNF496, VEZT, ERI2, SMG5, CDK16, BAD, CS, DYNLL2, ALDH3A2, PUS7L, B3GALT2, CRISPLD2, PHYKPL, KCNH2, N4BP2L2, TARS1, TMEM184C, ZNF470, GALNT18, PPM1B, MEST, CYP2R1, MAN1A2, JAKMIP2, SLC35B1, SH3BP5L, PPIP5K2, TMEM198, MEIS2, CSNK1G3, CUL5, PPP1R16A, PHF6, SLC5A3, SAMD12, DNASE1L1, CNIH2, HS3ST3B1, EXTL3, ATG13, ANG, ING5, RNF144A, PHTF1, GMCL1, MID1IP1, FASTKD5, COPS8, MRPL51, ALKBH2, FBXW5, MAPKBP1, CHML, EDC3, FEM1C, NKX6-1, ZNF426, ERGIC1, SOS1, DSEL, LRRC14, POLD2, TTC39C, ADRA2A, BRINP2, SPEF1, KIAA1328, ZNF770, ZHX1, KITLG, THUMPD3, ZNF623, TYW3, CD200, ANKRD13C, MTF2, FOXP2, SEC22C, ARMC1, GASK1B, KRABD5, ARHGEF40, SELENOF, FAM220A, WDR24, PRDX2, PHF21A, SHLD2, DMKN, GPRIN3, DNASE1, ZNF738, SLC50A1, ELF1, FLRT2, RHBDD2, KCNH7, PTPN13, SS18L1, DEXI, PTEN, CCNB1IP1, MICU1, EXTL2, CHST2, PAPPA2, SMURF2, SENP6, PPOX, C17orf100, LINGO1, MKKS, EMC4, BOLA2-SMG1P6, MSANTD7, POLR2M, NBL1, NBPF1, MBD4, WDFY2, ZNF337, DNPEP, UQCRH, CENPN, SPOPL, ACAA2, TMEM60, ARHGEF12, MORN4, TRMU, GMPPB, RAB29, AGPAT4, REPIN1, TSC22D4, HIPK3, SERTAD1, NUMB, CHPF2, DPY19L1, NMT2, TNFRSF21, PARN, PLEKHA3, DHRS12, MBD6, TMEM250, ZNF260, SOCS2, KRABD2, SGSM2, TMEM214, CCKAR, POLG, SEMA4D, ATXN7L3, PSEN1, STN1, PIKFYVE, SIM1, CACNA1A, KCTD13, CMTM3, TOGARAM1, FGD6, BCL2L1, SLCO5A1, SLC25A51, H3-7, SH3BP4, CSRNP3, KRCC1, IVNS1ABP, SCAMP1, LYSMD1, AP2M1, MZF1, RABEPK, ZFAND1, PIGW, GULP1, ABHD17A, FBXO46, DCAF12, MARCHF8, RTN2, CCDC90B, ZDHHC5, KANSL1, PUS1, EXT1, ABCB9, HMSD, RHOBTB2, AKT2, LRRFIP2, EOLA1, RFX5, SOCS4, TMEM196, LMBR1, PARP11, NHP2, CCDC24, MCRS1, EGLN2, MEGF9, HMGXB3, TM2D2, NR2F1, RHOXF1, ZNF778, DGKA, TTC31, MPC2, ACAD8, TMTC4, SPHK2, NBPF8, ZNF32, TRPM7, PLAAT5, HPN, HACL1, GOLGB1, PCGF3, ANAPC1, MAP9, ENTREP3, MATR3, DR1, ZFTRAF1, MLEC, ZC3H7B, CEP68, GNAZ, KLF7, PRCC, TMEM203, SLC35C1, C14orf132, WBP1, UGDH, RGL1, KIAA1191, SSTR3, LBHD1, BIVM-ERCC5, USP8, RYK, HSF1, ZNF529, PPP1R15B, ERCC6L2, EDARADD, CHST8, ZDHHC4, SEC24C, ZKSCAN5, FBXL15, ZNG1E, PPFIA1, MOSPD3, PLXNA2, STRADA, DRICH1, SETD5, UNC13B, TFCP2, SERPINB6, FEM1A, ZNF883, B3GNT5, ZNF599, SYT9, LYSMD4, DDAH2, PRRC2A, ONECUT1, ISX, THTPA, ZC3H7A, PNPLA8, RPRD1A, ZNF429, RASL10B, PRR7, SHLD3, NDC80, POM121, FANCL, PNRC1, SETD4, USP9X, DAPK1, ASAH2, TMEM138, GPRIN2, ST20-MTHFS, DOLK, RNF145, PDGFA, TGS1, GGPS1, KCNIP1, LGALS3BP, DRAM2, FOXO3, APLP2, GPR63, METTL13, C11orf24, UBL4A, SERGEF, PLS3, PLEKHO1, RNF220, UBE3B, ABTB2, SAV1, PTBP3, ARMCX3, CDKL2, SNRNP25, GUCD1, NUP50, MARCHF9, MAPK6, SUCO, AKT1S1, MAF1, ECI1, CDADC1, SEMA4G, DTX4, GPBP1L1, ZSCAN5A, KDM6B, GOLIM4, ADAT1, DYNC1H1, INTS14, ROBO1, UFM1, PLPP7, TPMT, PELO, LCOR, MEGF8, PIP5K1A, RSPRY1, FOXJ1, ANKRD65, GPR160, INAFM2, C6orf62, SLC9D1, PIAS2, SIRT2, MON1B, AZI2, WIPI2, UXT, IQCB1, SLC61A1, PPP6R2, AGGF1, SLC25A44, PCNX4, SMIM29, PSKH1, ACTR3B, ZFAND4, ZDHHC6, ST3GAL2, USP3, SLC45A3, ZNF146, FGF13, PPP1R18, DEDD, SPAG6, TIMM9, TP53INP1, ABHD14A-ACY1, TBC1D24, NR6A1, CASKIN2, ZCCHC17, UNC45A, MFN1, MARK3, SLITRK2, ZNF45, ZDHHC21, TAF7, EXD2, ZBTB38, NR3C2, CDHR3, GALNT11, PTGER2, SLC38A1, OFD1, IFNGR2, BRD2, LRRC8A, ABCD4, NCBP2AS2, NUDT3, GLYATL1, ENOPH1, AMZ2, ATF2, ZNF524, EPB41, BOLA2, LRRC8D, TET1, TMEM51, GPR119, TUSC2, CCDC159, CFC1B, HAX1, RNF11, LIG1, YIPF3, CCNI, MORF4L2, SLC16A9, FUT8, APOLD1, PAK6, DEMA1, HERC4, NBPF20, WIPF2, MECP2, MYO5C, PROSER1, PRDM4, ATP13A2, ARHGAP42, RBM14-RBM4, RAF1, ANKH, PARG, UBA5, IP6K1, FBXO25, RPL17, NETO1, DHX38, CDIPT, ZNF317, GPR153, DDHD2, UBL3, ATF4, LIMD1, UBOX5, RBAK-RBAKDN, DENND2B, MMADHC, TIMM17B, ARHGEF19, SLC45A4, IFFO1, PLPPR2, CEP128, CHN2, ZNF664, ABHD13, NSUN7, POLD3, SMIM15, CRLS1, LIN28B, HEXA, ARHGAP5, EBAG9, ZDHHC3, MPHOSPH9, IARS1, BRD3, APBB2, ERGIC2, MATCAP1, SQLE, NFYC, IRS1, ZBTB17, GTF3C6, TMEM230, CTBP1, ANKRD12, MAPK8IP1, C9orf85, TXNRD3, TPST2, ZBED6, KBTBD11, POLL, UQCC6, BBS9, WBP11, ACTMAP, RNF130, CTNS, DCUN1D3, WDR13, POGLUT2, NUDT9, GDAP2, PTPN4, ERBB4, RNF26, IBTK, PKN3, CFAP65, PEX26, ERLN, ANKS1B, FJX1, OSBPL9, PEX2, HMGXB4, DMRTC1B, GJC1, ISG20L2, FHIP1B, PCBP4, TRIM41, LRRC27, SLX4, PYURF, GPR137, INPP5A, MRPS28, CCDC43, FBXO5, KBTBD2, SELENOP, CENPS, SSTR1, NKAPD1, ZBTB16, MAML3, FASTKD1, ZNRF2, KLHL7, ZNF391, AKAP19, SUCLA2, SOX12, STARD7, B3GALT1, NUDT4, DUSP16, CXXC4, PDPR, CLCN3, RND2, INPP5F, C6orf47, IGSF3, NARS1, BPGM, ASNSD1, B3GALT4, CFC1, PTGR2, DGAT1, LAS1L, ZBTB39, E2F6, CNTRL, PHETA1, PRMT2IP, DLL1, ZNF793, ZDHHC7, MAP3K21, ZNG1B, OPRK1, TSPAN4, ARL5A, SMUG1, DCP2, ZNF461, ABAT, KIFBP, ARL8B, FAM174A, LRRC45, ACP6, COA1, NF2, SIPA1L3, PRELID1, ITGB1BP1, GPER1, PKIA, TST, SCGN, VEGFA, TUSC3, ERMAP, CIRBP, CTBP2, RWDD1, PHKB, TAF9, DYRK3, ZNF124, ZDHHC11B, MAML1, PLPPR1, E2F8, BUD31, ADAMTS9, ZNF304, FAM110B, ZNF782, PCED1A, NBEAL2, MINDY2, SALL4, MAPKAPK5, TMCC1, GANC, TRIL, TOR1AIP2, TSPAN12, TP53I13, WDR5B, MGAT2, NRSN2, CNOT7, MOK, GPAT4, WDR82, SNX13, ZFYVE9, ANXA13, CYP39A1, TACC2, FYCO1, KCNMB4, SYT16, CHRNB1, DMAC1, POLB, HSPBP1, CANT1, FZD5, USP1, CERKL, RNF41, UBE2E3, ZNG1A, CLBA1, LZTS3, ZNF672, CDO1, CDON, LZIC, ZC3H6, RGMB, ZNF71, COX16, SGSH, TGFBR2, GPBP1, SENP1, ZZZ3, GUF1, CGGBP1, SLC25A40, FNTA, RGS14, ISCU, HOXA1, ZKSCAN4, SRD5A1, RAP2B, ZBED8L, FSTL3, FLNB, BBX, GPBAR1, ST3GAL1, TRIM36, RRAGB, FAM111A, IKZF5, NLGN4Y, PKNOX2, SIDT2, MCEE, SLC30A1, SUPT4H1, ZNF678, PRMT2, ARHGAP44, ZFYVE26, TMEM259, ELOVL6, CDC42SE1, SLC2A3, SMPD4, CHST9, FZD1, BTBD7, THAP2, DYRK1B, PPP2R3C, RALBP1, MARCHF4, MRPS21, NBPF10, DNMBP, RAD17, C1RL, PRKD3, ZKSCAN2, TTBK2, EIF1B, COMMD5, PTPRF, CUL4B, TMEM87A, ADAT3, SLC9B2, NDST1, ALKBH5, RHBDD3, BLTP2, CXADR, CEP350, PLEKHB1, PI4KB, TRPS1, NTN1, RNF150, FAM13B, VPS54, ATOSB, NRAS, MIB1, PHF14, VEPH1, ANAPC13, SCN3A, FAM120AOS, BRD3OS, SNRPN, DCAF8, PIGN, RHOB, MARCHF3, YTHDF1, TMEM170B, ERCC8, DZIP1, CLK4, CCDC28B, SPRING1, ZNF266, DNAJB2, METTL15, NEURL2, EIF3M, TMEM248, CDR2L, ZFHX3, PSMD13, ATOSA, GVQW3, SLAIN1, CCDC169-SOHLH2, DNAJC14, FIGNL2, MAPK8, MIS12, CMAS, BLNK, ING2, DUSP18, MRPL52, CCDC71, RC3H1, ZNF875, TBC1D5, CPT1C, TFIP11, CALM2
